Paper: PMC6647515
Gene lists read by software from the paper's tables and supplementary files (Rummagene). Names were converted to human gene symbols, whatever the organism studied; row order is not kept.

Column: 787_2018_1258_MOESM1_ESM.docx-1-6_group
Caption: Supplementary material 1 (DOCX 33 kb)
Genes (5): PRB3, CLIC1, C6orf47, GPANK1, BAG6
